Gene lists read by software from the paper's tables and supplementary files (Rummagene). Names were converted to human gene symbols, whatever the organism studied; row order is not kept.

Genes (47): GSPT2, ELFN1, AK4, SPTSSB, HAP1, PLCB2, NCMAP, HYAL3, POU2F3, RGS13, PLCG2, PLCXD1, PBXIP1, ANXA4, TMEM182, HEPACAM2, KIAA0040, IRAG2, SULT1A1, PTP4A3, POU2AF2, ZNF383, RIMBP2, HOXC5, RASL11A, ELOVL4, ALKAL1, CHI3L2, GDI1, CCDC15, ADH6, SLIT2, BIK, ARNT2, TM4SF1, GRIK1, MCUB, GRK5, ATF1, CCDC28B, FBLN1, HSPB2, ELFN2, AVIL, AIG1, RGS11, TAS1R3
Column: 41392_2023_1511_MOESM2_ESM.xlsx-E6b_Regulatory_unit_top_genes-Unnamed_192
Caption: to various clusters using well-established sets of marker genes (Fig. 3c and Supplementary Data **1**)  Supplementary Data 1

Genes (48): GADD45B, CREM, SLC41A2, NFKB1, PRRC2C, REL, JARID2, HIF1A, IL7R, TRIM38, ATP10B, MXD1, TSPAN32, SKIL, XDH, JAK1, GPR183, ST3GAL4, BID, BAZ1A, NR4A3, BTG1, BIRC3, KYNU, ADAM19, PDE4B, PLEK, BCL3, CXCR4, AKAP13, CFLAR, SERPINB9, CST7, RAMP1, CMTM6, PTPN1, ETV3, OSBPL8, ETS2, OXSR1, MALT1, AREG, STK4, DUSP4, KDM6B, FOSL2, NFKBIA, ATF5
Column: 41392_2023_1511_MOESM2_ESM.xlsx-E6b_Regulatory_unit_top_genes-Unnamed_193
Caption: to various clusters using well-established sets of marker genes (Fig. 3c and Supplementary Data **1**)  Supplementary Data 1

Genes (50): SRPX, TIMP3, PODN, PI16, COL8A1, LTBP2, LTBP4, C1R, SLIT3, COL1A1, HTRA3, ITGBL1, DCN, DKK3, FGF7, MGP, GPC3, LTBP1, IGFBP6, COL6A1, PMP22, COL6A2, PCOLCE, DPT, MOXD1, OSR2, A2M, GDF10, FBLN1, MXRA8, PLPP3, AEBP1, C1S, TCF21, FBLN2, PRELP, PDGFRL, ABI3BP, MFAP4, ADH1B, CRISPLD2, FOXF1, LUM, PLA2G7, CXCL14, COL1A2, ABCA6, COL14A1, MMP2, OLFML3
Column: 41392_2023_1511_MOESM2_ESM.xlsx-E6b_Regulatory_unit_top_genes-Unnamed_194
Caption: to various clusters using well-established sets of marker genes (Fig. 3c and Supplementary Data **1**)  Supplementary Data 1

Genes (50): ROGDI, MPHOSPH10, N4BP2L2, H2AC20, HNRNPA1, PRR11, CBX1, SON, UPF3B, NUCLEOLIN, ZC3H13, IL33, HMGB2, EGFR, NACA, WBP4, RAD50, PIK3R1, LUC7L3, CENPF, H4C3, FBL, XPC, TSHZ2, VPS36, ALDH7A1, RSF1, MPHOSPH8, RFC1, DEK, CHD6, SCPEP1, PARP1, SPRY1, ANP32B, ANP32E, PTMA, CEBPZ, MTRFR, HMGB1, SMC3, TCEAL4, DDX50, MXD3, THRAP3, MKI67, STMN1, DDX24, ZNF90, NUCKS1
Column: 41392_2023_1511_MOESM2_ESM.xlsx-E6b_Regulatory_unit_top_genes-Unnamed_195
Caption: to various clusters using well-established sets of marker genes (Fig. 3c and Supplementary Data **1**)  Supplementary Data 1

Genes (43): MS4A2, TNF, FOS, IFI30, CCL4, MX1, IER2, SLAMF6, DIS3L, SRR, EGR1, BATF3, TUBB4A, NR4A1, RBP4, ZFP36, EGR2, ZNF836, PRIM1, WDR7, GLA, GALNT16, GEMIN5, JUNB, ZSCAN2, DUSP2, DUSP1, DLG2, PLTP, CXCL3, LGALS3BP, TMLHE, PRKAB2, CGREF1, IL1B, NFKBIA, PPP1R15A, IL1A, IER3, FIBIN, JUN, BTG2, CD69
Column: 41392_2023_1511_MOESM2_ESM.xlsx-E6b_Regulatory_unit_top_genes-Unnamed_196
Caption: to various clusters using well-established sets of marker genes (Fig. 3c and Supplementary Data **1**)  Supplementary Data 1

Genes (48): TNFRSF9, CYP2A6, RNF144B, TPSD1, TNIP3, RHOH, ORC6, CCNE2, AGO2, MAP4K2, LAIR2, H3-5, TMEM184C, SOCS1, PFKFB3, SIT1, CLEC2D, FCRL3, CD3E, IL2RA, ATP8B2, DUSP2, SH2D2A, GDPD1, HMGN2, JAK3, CD7, PTPRCAP, RASGRP1, CXCR3, TNFRSF1B, ZNF480, BATF, IFNG, IL32, ZAP70, ICOS, BLOC1S5, GLI2, ZBTB32, NCF1, TNFAIP6, CD200, POPDC2, HPCAL4, TTC38, LBH, CTLA4
Column: 41392_2023_1511_MOESM2_ESM.xlsx-E6b_Regulatory_unit_top_genes-Unnamed_197
Caption: to various clusters using well-established sets of marker genes (Fig. 3c and Supplementary Data **1**)  Supplementary Data 1

Genes (48): S100A14, SYT8, TLE5, AQP5, UQCC4, TSC22D4, PPL, C6orf132, RAB25, ADIRF, SPINT1, VSIR, AKT1S1, CRB3, BBLN, IL20RA, LYPD2, ZNRF1, SYNGR1, KRT7, LYNX1, PPP2R2B, RAB37, RASSF7, PPDPF, BAD, UBTD1, C19orf33, VAMP8, AGRN, ST3GAL4, HMGA1, MYL11, S100A13, BAG1, GGT6, ANXA11, ACTN4, TMEM183A, COX14, SMAGP, STX10, GCLM, CAV2, NCBP2AS2, HSBP1L1, KRT10, FBXW5
Column: 41392_2023_1511_MOESM2_ESM.xlsx-E6b_Regulatory_unit_top_genes-Unnamed_198
Caption: to various clusters using well-established sets of marker genes (Fig. 3c and Supplementary Data **1**)  Supplementary Data 1

Genes (44): METTL1, ANKRD40, SAR1A, HNRNPH1, CDC42, LRRK1, URB1, WNT9A, CTNNB1, BCL10, PTGS2, ZNF675, TOR1AIP2, MCM8, APOBEC3C, RNF183, B4GALT1, FHOD1, MTNAP1, PTPRS, ATP1B1, PPP3CA, SKIL, CARMIL1, CCNE2, GDF15, ZNF813, GABPB1, RIT1, PLAUR, LIPH, CDC42SE1, FAM234A, PPP1CB, TMLHE, RAP2B, WTAP, PDE9A, LDAF1, APOL2, NMNAT1, C1orf56, TRA2A, GIGYF1
Column: 41392_2023_1511_MOESM2_ESM.xlsx-E6b_Regulatory_unit_top_genes-Unnamed_199
Caption: to various clusters using well-established sets of marker genes (Fig. 3c and Supplementary Data **1**)  Supplementary Data 1

Genes (44): HTR3A, CPA4, CHPF2, CYLD, INO80, CDC50A, B3GNT8, CTPS2, LPAR1, DMPK, C10orf90, PPP2R5E, FLNC, UGCG, CCDC51, YIPF6, NBPF12, EDEM3, VAMP5, CCK, RTKN2, SBK1, IP6K3, ZNF107, BCAT1, CEACAM5, KLHL22, TNNT2, AHDC1, TMEM63A, HEXIM1, AFF4, GATAD1, TOR1B, KLC2, SUPT6H, FBXL20, RBM33, TMPRSS11D, POU6F1, DNM2, EXOC2, FRYL, PSTPIP2
Column: 41392_2023_1511_MOESM2_ESM.xlsx-E6b_Regulatory_unit_top_genes-Unnamed_200
Caption: to various clusters using well-established sets of marker genes (Fig. 3c and Supplementary Data **1**)  Supplementary Data 1

Genes (36): MT1HL1, SNTA1, ADAP2, VIPAS39, HGF, ZNF567, SCML1, QPRT, RGS19, LGMN, P2RY13, GPR18, KHK, SNAI3, SLC66A1, RIOK1, RELB, CCDC125, ICOS, DBNL, CAMK1, SNN, FTMT, SERPINA6, CLCC1, RGS1, ADCK2, CCND2, TBC1D12, DOK5, ALKAL1, RNASE6, ARHGAP4, MERTK, IGSF6, TRAT1
Column: 41392_2023_1511_MOESM2_ESM.xlsx-E6b_Regulatory_unit_top_genes-Unnamed_201
Caption: to various clusters using well-established sets of marker genes (Fig. 3c and Supplementary Data **1**)  Supplementary Data 1

Genes (48): PTPRT, FABP6, TEKT2, LRRIQ1, CETN2, TSPAN19, CCDC39, C12orf75, FGF14, C11orf97, CAPSL, CIMIP2B, CENPM, TRIP13, HOATZ, MORN5, CFAP276, CFAP144, CIMIP1, ECRG4, CIMAP1B, RGS22, CAPS, HMGN3, WDR38, MAP1B, LRRC46, CCDC146, CCDC78, CIMAP3, DYNLL1, DYNLRB2, SPMIP6, DYDC2, PRDX5, MS4A8, CCDC33, CFAP43, RSPH1, ERICH3, CFAP157, CATSPERD, DYNC2H1, CFAP53, OSBPL6, PROS1, AGR3, LDLRAD1
Column: 41392_2023_1511_MOESM2_ESM.xlsx-E6b_Regulatory_unit_top_genes-Unnamed_202
Caption: to various clusters using well-established sets of marker genes (Fig. 3c and Supplementary Data **1**)  Supplementary Data 1

Genes (45): LRP5, NBPF20, ZFP69B, ZNF462, RGS13, IL17RB, PAK3, CCDC144A, COL9A3, NRBP2, HAP1, IGSF21, HMX2, ALKAL1, SRCIN1, YKT6, PLSCR2, LSS, SGCG, DGKI, CWH43, HCK, CHST1, CMYA5, TMEM176A, FLCN, PIP5KL1, IRAG2, RHBDL1, AADACL2, FAT3, AK4, PTGS1, LCN12, RIMKLB, ADH6, BMX, PBXIP1, USH1C, EPHA7, ZNF782, HIP1R, SH2D6, MINDY3, SLC44A1
Column: 41392_2023_1511_MOESM2_ESM.xlsx-E6b_Regulatory_unit_top_genes-Unnamed_203
Caption: to various clusters using well-established sets of marker genes (Fig. 3c and Supplementary Data **1**)  Supplementary Data 1

Genes (41): PRDM16, ZNRF3, PTMA, SCARF2, PIGW, NT5E, CCNO, CHAF1B, ZNF658, KRT1, PAQR4, ASAP2, YWHAH, CALHM6, POGLUT3, MCIDAS, ATP1A2, BTG3, INAFM1, MYB, RAD52, FCER1A, GRAMD2B, HNRNPAB, NAP1L1, HELLS, PNPO, CDT1, ZDHHC17, SCNN1G, CX3CR1, MYCL, CLEC4F, ROBO3, DHFR, ZNF367, CDC20B, CARHSP1, ZNF676, CACNA2D3, HLA-DPB1
Column: 41392_2023_1511_MOESM2_ESM.xlsx-E6b_Regulatory_unit_top_genes-Unnamed_204
Caption: to various clusters using well-established sets of marker genes (Fig. 3c and Supplementary Data **1**)  Supplementary Data 1

Genes (46): LARP6, SLC35D4, CFAP157, PEX14, LRIG1, AMT, GSTP1, PROS1, PPP1R9A, LMO3, ATP5IF1, CERS4, CYP4B1, SRI, CFAP100, SNED1, FABP6, SLC34A2, CELSR1, SLC7A2, CHST9, TMEM45A, POU2AF1, TOGARAM2, OSBPL6, MTSS1, FYB2, HMGN3, CIMAP1B, FXYD1, AGR3, BEST4, FMO5, ABCA5, PCDH7, DNAH5, MUC15, FGF14, IRX3, EPHX1, SLC27A2, MS4A8, ODF2L, PRDX5, HSPA12A, WIPF3
Column: 41392_2023_1511_MOESM2_ESM.xlsx-E6b_Regulatory_unit_top_genes-Unnamed_205
Caption: to various clusters using well-established sets of marker genes (Fig. 3c and Supplementary Data **1**)  Supplementary Data 1

Genes (48): HIC1, RUNX3, S1PR2, GNG2, LIMD2, GPLD1, PALD1, RNF166, HLA-DPB1, TLR10, CD7, SUSD3, ARL4C, CACNA2D3, IL2RB, FCGR2B, SDS, TNFRSF1B, ABI3, LILRA1, CALHM6, CD74, MEF2C, HLA-DQA1, CCL5, PID1, CD207, PCP4L1, LGALS2, PLEKHO1, SERPINB9, ADAM19, HIVEP3, ENTPD1, RGS10, CLEC10A, CYRIB, RNASE6, IL7R, RHOF, DNASE1L3, LSP1, CORO1A, ADGRE2, LRP4, COTL1, CD3D, CXCR4
Column: 41392_2023_1511_MOESM2_ESM.xlsx-E6b_Regulatory_unit_top_genes-Unnamed_206
Caption: to various clusters using well-established sets of marker genes (Fig. 3c and Supplementary Data **1**)  Supplementary Data 1

Genes (48): H2BC11, CCDC18, CALM3, CCDC34, DEUP1, CCNO, POC1A, EVL, ISYNA1, TMEM106C, USP13, PSIP1, TAF9, HYLS1, HES6, MBD4, CDC20, RANBP1, IDH2, NEK2, RNASEH2A, CEP78, MAP7D3, AKR7A2, VDAC3, PRADC1, BTG3, CDC20B, TEX30, YPEL1, NDUFAF3, SNAPC1, PSENEN, ERCC1, RIBC2, CDK2AP2, IQCC, TUBG1, CDKN2D, POGLUT3, SGO2, PLK4, CEP350, CCDC14, AP2B1, PPP1R2, ACADVL, CCDC74A
Column: 41392_2023_1511_MOESM2_ESM.xlsx-E6b_Regulatory_unit_top_genes-Unnamed_207
Caption: to various clusters using well-established sets of marker genes (Fig. 3c and Supplementary Data **1**)  Supplementary Data 1

Genes (51): SPI1, CD44, CLEC12A, MYO1F, MSN, SOAT1, GRINA, BACH1, LAPTM5, SRGN, SNX10, GPNMB, PLXDC2, AQP9, DSE, CTSD, C5AR1, NUPR1, FLNA, CTSZ, LST1, HIF1A, TGFBI, FPR3, MSR1, AIF1, CD84, HAVCR2, MAFB, CCR1, SLC8A1, ITGAX, FTL, EMP3, FN1, PSAP, CYBB, TLN1, FNIP2, MS4A7, ANXA5, SOD2, PTPRC, WIPF1, FYB1, LCP1, SLC11A1, TFEC, GPR137B, DAB2, ZEB2
Column: 41392_2023_1511_MOESM2_ESM.xlsx-E6b_Regulatory_unit_top_genes-Unnamed_208
Caption: to various clusters using well-established sets of marker genes (Fig. 3c and Supplementary Data **1**)  Supplementary Data 1

Genes (46): CA12, ENC1, GCSH, S100A13, SEZ6L2, CILK1, SVIP, RNF145, FUT2, CHPF, MUC1, UQCRQ, RBM3, PTP4A1, FXYD3, SEC61G, COX14, S100A4, RIC3, LRIF1, ATP2A3, ETV6, BSPRY, TBC1D16, SIX3, TCIM, FAM107B, TLE5, TFCP2L1, RBP1, ASRGL1, EPAS1, MEIS2, OCIAD2, C12orf57, AQP3, EIF4A2, KRT10, UQCC3, SIX2, DUS1L, TPD52L1, KLK11, SORD, GUK1, FAM107A
Column: 41392_2023_1511_MOESM2_ESM.xlsx-E6b_Regulatory_unit_top_genes-Unnamed_209
Caption: to various clusters using well-established sets of marker genes (Fig. 3c and Supplementary Data **1**)  Supplementary Data 1

Genes (50): ATP5F1E, GPX1, CSTB, GK, LYSET, SOD2, LITAF, IQSEC1, CXCL16, NAMPT, TMSB10, COX17, USF2, RAP1B, SUN2, SERF2, TRIM14, CTSB, OAZ1, RTN4, CAP1, SKIL, TOMM7, LEPROT, ZFP36, LRRFIP1, CMTM6, RHOA, TGOLN2, RAB31, TMED5, CEBPB, WSB1, GPX4, ARID5A, VASP, IQGAP1, MGAT1, TMSB4X, ARL8B, DDIT3, MCL1, MAP7D1, ASAH1, MOB1A, TNFAIP2, TXNIP, CLEC7A, ATP6V1E1, BRI3
Column: 41392_2023_1511_MOESM2_ESM.xlsx-E6b_Regulatory_unit_top_genes-Unnamed_210
Caption: to various clusters using well-established sets of marker genes (Fig. 3c and Supplementary Data **1**)  Supplementary Data 1

Genes (44): FAM117A, MSH6, HSF4, MARCKSL1, VSNL1, MCM8, DCLK2, IRAG2, NIFK, TATDN3, LZTS1, MTCL2, CCDC28B, FJX1, TMEM108, SGF29, EPHB3, ASCL2, NFATC4, SINHCAF, NOS2, FAM124A, GCAT, ARHGEF2, ATP11C, HOMER3, HMCES, FER, GOLGA6L4, MEX3A, CD96, POU2AF3, ERMN, MYB, PPP5C, SBK1, CCDC112, POU2F3, EXOSC4, GLI3, ZNF567, BOD1L1, MYC, SOX4
Column: 41392_2023_1511_MOESM2_ESM.xlsx-E6b_Regulatory_unit_top_genes-Unnamed_211
Caption: to various clusters using well-established sets of marker genes (Fig. 3c and Supplementary Data **1**)  Supplementary Data 1

Genes (44): TIMP3, EMILIN1, AAK1, ERO1B, RAB3A, CDKN2C, SPON2, CRMP1, SERGEF, B3GALT6, PODN, TMEM182, ZBTB20, SH2D6, ESPN, RUNX1T1, ZFY, ST6GALNAC3, FBLN2, NDRG4, DAPL1, ASNS, UCHL1, CCDC28B, TTC28, SYT1, LRCH1, CCDC144A, HOXB5, RASSF6, UNC79, TRAM1L1, RET, PCSK1N, IGFBP5, AVIL, FJX1, PEG10, EPHA4, SYT11, FAM228B, ZNF441, MMP2, PLEKHG5
Column: 41392_2023_1511_MOESM2_ESM.xlsx-E6b_Regulatory_unit_top_genes-Unnamed_212
Caption: to various clusters using well-established sets of marker genes (Fig. 3c and Supplementary Data **1**)  Supplementary Data 1

Genes (43): PDE8B, HES4, XBP1, FOXA3, PRKCB, FRMD4A, WNT5A, TSPAN12, CHP2, ENTPD5, STRA6, KLK11, RBPJ, COLGALT2, PTGFR, SLC4A4, BMPR1B, PF4V1, POLE4, B3GAT1, TENT5C, CLDN22, WNK2, RIMS1, SLC35D4, LMO3, STXBP6, GALNT6, CLCA2, TGM2, SHH, DPP4, C16orf89, NPNT, ACOX2, PPP1R1A, TMEM45A, FAM181A, ODF2L, ADRA2A, CYP2J2, FOXN3, NHERF2
Column: 41392_2023_1511_MOESM2_ESM.xlsx-E6b_Regulatory_unit_top_genes-Unnamed_213
Caption: to various clusters using well-established sets of marker genes (Fig. 3c and Supplementary Data **1**)  Supplementary Data 1

Genes (41): FCN1, CBR3, TNFAIP6, PRR16, TSPAN32, PDSS1, CELF2, LILRA2, KIAA1586, PYGL, RTN4RL2, FFAR2, CLEC4G, SNAI3, MRC1, SLAMF1, RUNX3, FCGR2B, CDA, GLT1D1, PID1, CFP, FAM110A, CSF3R, GPR35, S100A12, PDE1C, CEBPE, MT3, CLEC4A, TNIP3, KTI12, LILRA5, KLRC2, HRH2, HLA-DPB1, MEFV, LILRA1, SLC66A1, ITGAM, CACNA2D3
Column: 41392_2023_1511_MOESM2_ESM.xlsx-E6b_Regulatory_unit_top_genes-Unnamed_214
Caption: to various clusters using well-established sets of marker genes (Fig. 3c and Supplementary Data **1**)  Supplementary Data 1

Genes (49): HOXC5, RCL1, POU2AF2, RIMBP2, SERPINI1, POU2F3, DECR2, CCDC15, WDR97, AK4, PANK4, KLHDC7A, RGS13, CHI3L2, TPM1, KYNU, PLCXD1, CCDC28B, CHST4, ANXA1, NREP, MYC, MCUB, ACADSB, TAS1R3, HYAL3, HEPACAM2, ST18, CRYM, RNF128, ZNF366, ADH6, GRK5, RGS11, OVOL3, ELFN1, AVIL, CCDC112, PCCB, SPTSSB, HAP1, EML5, TM4SF1, HNRNPA1L2, ANXA4, TG, DAB1, ELOVL4, TMEM182
Column: 41392_2023_1511_MOESM2_ESM.xlsx-E6b_Regulatory_unit_top_genes-Unnamed_215
Caption: to various clusters using well-established sets of marker genes (Fig. 3c and Supplementary Data **1**)  Supplementary Data 1

Genes (49): NKX3-1, COXFA4L2, FBLN2, CLU, CFD, CYTL1, KCNMA1, HES2, MFAP4, AEBP1, PLTP, ACKR3, FTL, TIMP3, FBLN1, PLD3, STATH, GPX3, NENF, PLAC9, FTH1, VGLL3, FMOD, DCN, TIMP2, A2M, BPIFB2, MFGE8, ZP3, NMB, SERPING1, TFRC, TGM2, APOC1, SOD2, DDAH2, ARL6IP5, C1R, ABCA1, PSAP, NUPR1, OLFML3, C1S, S100B, AOC3, PTGDS, TCF21, SCD, ADH1B
Column: 41392_2023_1511_MOESM2_ESM.xlsx-E6b_Regulatory_unit_top_genes-Unnamed_216
Caption: to various clusters using well-established sets of marker genes (Fig. 3c and Supplementary Data **1**)  Supplementary Data 1

Genes (51): NDUFA11, ENO1, EDF1, COX8A, SF3B5, NAXE, TPI1, NDUFA6, BOLA3, C12orf57, NDUFB7, NME1, SFN, MZT2A, NDUFAF8, PDCD5, NDUFB9, TIMM10, ATP5MC1, RBM3, EIF5A, NDUFS6, NDUFS5, SNRPF, COX6A1, POLR2L, COX5B, ATP5F1D, LAGE3, CRABP2, ALKBH7, S100A2, CYC1, TIMM8B, SERPINB2, ATP5PF, SNRPE, SRM, UQCC3, APRT, NDUFB2, TIMM13, UQCRQ, S100A14, SLIRP, NHP2, ATP5MG, LSM7, TXNDC17, NDUFAF2, TMA7
Column: 41392_2023_1511_MOESM2_ESM.xlsx-E6b_Regulatory_unit_top_genes-Unnamed_217
Caption: to various clusters using well-established sets of marker genes (Fig. 3c and Supplementary Data **1**)  Supplementary Data 1

Genes (50): TYMP, TSC22D1, PLAUR, TNF, IRF1, LGALS3, RAB5C, PPP1R15A, NPC2, PIM3, HCAR3, RAC1, PLA2G7, TIMP1, DUSP2, TNFAIP3, EMP3, NFKBIZ, TSC22D3, ZFP36, NINJ1, ZC3H12A, IER3, JUNB, CCL3, CD63, NCOA7, SLC3A2, DUSP1, NFKBIA, EIF1, NFKB2, PLEK, RELB, CXCL8, IFNGR1, ICAM1, CXCL1, PLTP, BIRC3, NFKBIE, PLSCR1, PNRC1, FHL2, SQSTM1, NCK1, IL1B, CXCL3, RGCC, CXCL2
Column: 41392_2023_1511_MOESM2_ESM.xlsx-E6b_Regulatory_unit_top_genes-Unnamed_218
Caption: to various clusters using well-established sets of marker genes (Fig. 3c and Supplementary Data **1**)  Supplementary Data 1

Genes (49): RASGEF1B, MAP4, OSGIN1, PPP1R15A, GK, PCNX1, FNIP2, KLF4, DUSP1, MFSD12, KLF6, TLNRD1, OTUD1, SNTB1, PPP1R15B, CCL3, DNAJA1, SLC3A2, LIMS1, EGR2, RHOA, GNA13, ANKRD28, RND3, FOS, FOSB, ARL8B, KLF2, ITGB8, MYADM, CDKN1A, NRBF2, TNFAIP3, TRIB1, ABL2, MCL1, ZFP36, JUND, PLEKHB2, IER5, ATF3, FNBP1, CREB5, NAMPT, RHOB, GNS, CMTM6, JUN, THBD
Column: 41392_2023_1511_MOESM2_ESM.xlsx-E6b_Regulatory_unit_top_genes-Unnamed_219
Caption: to various clusters using well-established sets of marker genes (Fig. 3c and Supplementary Data **1**)  Supplementary Data 1

Genes (44): PPP1R18, LAMB3, BNIP3L, TDRD9, THBS1, RFC3, BANP, TMEM267, OSBPL8, PID1, SLC44A1, SPHK1, BTG1, SDS, CLEC5A, BTG2, IL1RN, ODC1, PTPRE, NEU4, FLRT3, ITGB4, SMOX, PDE4B, RP2, NR4A2, PITPNC1, NRG1, PMP22, SLC16A10, TNFRSF1B, FHL3, ZNF331, RAB32, DST, UBE2F, ARL4C, RIMS3, CTNNB1, LILRB2, RGS2, GASK1B, VCAN, ASGR2
Column: 41392_2023_1511_MOESM2_ESM.xlsx-E6b_Regulatory_unit_top_genes-Unnamed_220
Caption: to various clusters using well-established sets of marker genes (Fig. 3c and Supplementary Data **1**)  Supplementary Data 1

Genes (49): TBC1D10C, NKG7, IL2RB, IL2RG, CD3D, ZNF683, PTPRCAP, LCK, CCL5, CD8A, IL27RA, IFNG, PTGDR, CD6, NCR3, GPR171, KLRB1, KLRC2, GZMM, SIT1, XCL2, PTPN7, TIGIT, TRAF1, GNLY, CD8B, RASAL3, CRTAM, KLRD1, CD7, CD3G, APOBEC3G, SPINK2, MATK, XCL1, CTSW, RAC2, CD69, CD160, FASLG, ID2, KLRC1, CD2, ZAP70, IL32, IL18RAP, TMIGD2, CD3E, TNFRSF18
Column: 41392_2023_1511_MOESM2_ESM.xlsx-E6b_Regulatory_unit_top_genes-Unnamed_221
Caption: to various clusters using well-established sets of marker genes (Fig. 3c and Supplementary Data **1**)  Supplementary Data 1

Genes (51): PRDX1, NQO2, COXFA4, PSMB6, MYL6, ELOB, ARPC3, PSMA7, NDUFA6, COX6C, EMC7, COX5B, SF3B5, RNF181, COPE, NDUFB9, ADRM1, COX6B1, UQCRQ, TXN, MRPL58, NDUFB2, POMP, PSMB3, SLIRP, RBM8A, COX5A, MICOS10, EIF6, PSMD7, UBE2L3, UFD1, PSMB1, NDUFB7, NDUFS5, LGALS3, NDUFB10, NDUFV2, COX6A1, NDUFB4, COX7B, PSME2, ATP5MG, ATP5MF, POLR2L, VPS29, SUB1, S100A11, DBI, ATP5PF, CHMP2A
Column: 41392_2023_1511_MOESM2_ESM.xlsx-E6b_Regulatory_unit_top_genes-Unnamed_222
Caption: to various clusters using well-established sets of marker genes (Fig. 3c and Supplementary Data **1**)  Supplementary Data 1

Genes (46): SOCS3, TPM3, SFN, PHACTR3, BACC1, PIM1, UBE2D1, IGF2R, NRBP1, MS4A4A, OVOL1, ARL8B, GPX2, TMEM70, NAE1, MAF, JAKMIP2, AGPAT4, SOD2, LY9, TSC22D2, CISH, TBC1D10C, RECQL, GLA, CREB5, SIN3B, LRRC8C, FNIP2, GATA1, CAPG, ROM1, RAP2B, STX12, PLA2G7, AKR1B1, HSD17B14, GADD45B, TAGAP, HS1BP3, CTSL, SDS, RAB34, SRRM3, C1orf216, SERPINB5
Column: 41392_2023_1511_MOESM2_ESM.xlsx-E6b_Regulatory_unit_top_genes-Unnamed_223
Caption: to various clusters using well-established sets of marker genes (Fig. 3c and Supplementary Data **1**)  Supplementary Data 1

Genes (41): EGFR, ZNF426, NOTCH3, CCDC28B, MT1X, PLXNA2, ADAMTS1, ZNF90, SERPINB4, MCC, FAT2, SERPINB13, NOTCH1, JAG1, SUGCT, CEP68, GINS4, CUL9, MCM4, LRRC31, UBE2C, FRMD6, PTTG1, MSANTD3, GAPDH, DBN1, SULF2, ADCY9, EIF3K, CD81, PPP1R14D, SEMA5A, WNT2B, CRABP2, GNG5B, FSCN1, MYEOV, KLF2, TMEM132A, S100A3, NRARP
Column: 41392_2023_1511_MOESM2_ESM.xlsx-E6b_Regulatory_unit_top_genes-Unnamed_224
Caption: to various clusters using well-established sets of marker genes (Fig. 3c and Supplementary Data **1**)  Supplementary Data 1

Genes (48): TESPA1, IL17RB, LYL1, SLC45A3, ADRB2, GATA2, SOCS1, CATSPER1, GATA1, IL33R, SVOPL, TPSD1, GPR35, NSMCE1, LTC4S, TPSAB1, PIK3R6, RAC2, KCNH2, KLRG1, P2RX1, CALB2, AMHR2, TMEM233, HDC, KIT, GCSAML, CPA3, RGS10, LAT, SLC18A2, PTPN7, SAMSN1, RHEX, HPGDS, KRT1, CDK15, ACSL4, KCNIP1, PTGS1, MAOB, MS4A2, NTRK1, MAML1, GRAP2, HPGD, TRAF3IP3, VWA5A
Column: 41392_2023_1511_MOESM2_ESM.xlsx-E6b_Regulatory_unit_top_genes-Unnamed_225
Caption: to various clusters using well-established sets of marker genes (Fig. 3c and Supplementary Data **1**)  Supplementary Data 1

Genes (45): GADD45B, CD7, SYTL3, TMIGD2, CST3, CD160, SFMBT2, ZAP70, CD6, PGAM2, ID3, GZMA, KLRD1, PTPRCAP, CD3G, TNFRSF18, SCML4, IL26, CD3E, ID1, NKG7, KLRB1, CD2, ID2, KLRC2, FASLG, AREG, GZMM, SHLD3, ID4, IL32, CXCR6, CCL5, MEF2C, PHB1, NMUR1, STK17B, CD247, GPR171, GRAMD1A, CD8A, CD8B, IFNG, NCR3, CD3D
Column: 41392_2023_1511_MOESM2_ESM.xlsx-E6b_Regulatory_unit_top_genes-Unnamed_226
Caption: to various clusters using well-established sets of marker genes (Fig. 3c and Supplementary Data **1**)  Supplementary Data 1

Genes (47): NEURL1, FAM131C, GJB7, ATP6V1A, ANK2, CLCNKA, GOLM1, F2R, HEPACAM2, STAC2, PDE1C, SCNN1B, PTGER3, MAF, RCAN2, CBR1, IGF1, DGKI, SLC14A1, DPY19L2, LAMA4, PPP1R12B, FOXI1, PARP16, KLHL23, IMPA2, FOXI2, SLC43A2, ADGRF5, RARRES2, CLNK, SYT13, AMACR, JADE1, SCUBE2, RTN4IP1, BSND, NRIP3, DMRT2, FAM153A, INPPL1, STAP1, ASCL3, RXYLT1, THBS1, CFTR, TMEM61
Column: 41392_2023_1511_MOESM2_ESM.xlsx-E6b_Regulatory_unit_top_genes-Unnamed_227
Caption: to various clusters using well-established sets of marker genes (Fig. 3c and Supplementary Data **1**)  Supplementary Data 1

Genes (49): FGL2, SGCB, GPR20, TUBG2, ABRA, RNF128, LIMS2, BCHE, PRICKLE1, SCUBE1, SMOC2, TPM1, ANTXR2, DUS3L, DMPK, ZW10, SMTN, SLC40A1, PDLIM7, SOD3, RAMP1, DES, MYOM1, WFDC1, TRO, KCNMB1, ACTA2, MYLK, SGCA, PLOD2, CSRP1, PPP1R14A, TPM2, ADORA2B, HSPB3, MYL9, SACK1D, PALLD, ACTG2, IRAG1, HSPB2, PDLIM3, SBSPON, TAGLN, TACR2, ROR1, HSPB7, C1QTNF2, TCAP
Column: 41392_2023_1511_MOESM2_ESM.xlsx-E6b_Regulatory_unit_top_genes-Unnamed_228
Caption: to various clusters using well-established sets of marker genes (Fig. 3c and Supplementary Data **1**)  Supplementary Data 1

Genes (47): CA2, PRB3, RTN1, GCNT3, SELENOM, CHRM3, PRR4, ALDH1L2, LYZ, NKX3-1, ZG16B, NXPE2, GJC3, S100A1, LPO, ADGRG6, TECPR1, STATH, NDRG2, CAPN12, CRISP3, AZGP1, AK4, CRISP2, PYCR1, PIP, SLC12A2, LTF, TESC, XAB2, BEX5, NCALD, ETV5, PHLDA1, PAIP2B, PKDCC, PPP1R1B, ETV1, GNG7, HTRA1, EIF4EBP1, OXGR1, MUC5B, AKAP19, PHB1, PAK3, KCNN4
Column: 41392_2023_1511_MOESM2_ESM.xlsx-E6b_Regulatory_unit_top_genes-Unnamed_229
Caption: to various clusters using well-established sets of marker genes (Fig. 3c and Supplementary Data **1**)  Supplementary Data 1

Genes (39): UTP3, CDC42SE1, DNAJC3, DOCK5, INSR, PPP3CA, LIPH, RIN2, NKX3-1, B4GALT1, CBX6, NAB1, TRA2A, SET, ZDHHC2, TSPYL1, PDZD8, ATP1B1, CLCF1, GOLIM4, THAP5, PTPRS, CTNNB1, PAQR7, WTAP, SAR1A, STK17B, C1orf56, CLSTN2, MDM4, SLC12A2, CHP1, AFMID, PPP1CB, CARMIL1, GIGYF1, HNRNPH1, PER2, LRRC75A
Column: 41392_2023_1511_MOESM2_ESM.xlsx-E6b_Regulatory_unit_top_genes-Unnamed_230
Caption: to various clusters using well-established sets of marker genes (Fig. 3c and Supplementary Data **1**)  Supplementary Data 1

Genes (48): NCCRP1, TMEM80, EGLN3, ACTG1, CCDC85C, ADCK2, SPINT1, LDAF1, TGM3, SPINK5, RHCG, CLIC3, MED16, SEMA7A, REM1, TRNP1, RNF223, SLC49A3, AMN, PLIN3, ETHE1, CIART, LGALS9C, IRF7, ADAP1, TINAGL1, TNIP1, CEACAM1, NTHL1, TMPRSS2, SLCO4A1, BMP4, ISG15, PRSS27, ERO1A, CARHSP1, FFAR4, FLT1, KRT6A, PRSS8, PRSS22, ICAM1, TMPRSS11E, GNA15, MAP1LC3A, NR1D1, CNN2, TMPRSS11D
Column: 41392_2023_1511_MOESM2_ESM.xlsx-E6b_Regulatory_unit_top_genes-Unnamed_231
Caption: to various clusters using well-established sets of marker genes (Fig. 3c and Supplementary Data **1**)  Supplementary Data 1

Genes (50): APLP2, ATP2B1, OSBPL8, TPM3, RAC1, YBX3, OTUD1, NRP2, TGOLN2, S100A10, TTC39B, SLC25A24, RTN4, LRRFIP1, SPNS1, RAB31, CAST, ABL2, ARL8B, ROCK1, SHOC2, EIF4G2, LMNA, CMIP, MTPN, UPF2, DUSP1, SPAG9, PLEKHM2, MAPK1, PAK2, ITSN2, WASHC4, MOB1A, PLEC, TRIM25, LIMS1, WDR1, NARS1, IDS, GDI1, MAP4, ZFYVE16, CCDC93, CALM1, UPP1, RASAL2, DPP7, NIN, PDCD6IP
Column: 41392_2023_1511_MOESM2_ESM.xlsx-E6b_Regulatory_unit_top_genes-Unnamed_232
Caption: to various clusters using well-established sets of marker genes (Fig. 3c and Supplementary Data **1**)  Supplementary Data 1

Genes (47): GFI1, TMC8, MREG, LAMP3, FSCN1, MCOLN2, APOBEC3F, HMGCS1, SERPINB9, ATP8A1, KDM2B, CKLF, RASSF2, PTGS1, IKZF1, PRPF39, COTL1, CCL22, PLEK, MARCKS, TBCK, RHOF, WDR86, INO80B, OPRL1, ADGRG5, TEX30, ANKRD55, FYTTD1, GPR183, CYRIA, SPRED2, TBC1D4, IFI30, STARD4, PALM, MAP2K1, TLR10, TARS3, PTGIR, LRRK1, MAPK8IP1, ZNF684, KCTD17, ADAM19, SLC38A1, KLHDC4
Column: 41392_2023_1511_MOESM2_ESM.xlsx-E6b_Regulatory_unit_top_genes-Unnamed_233
Caption: to various clusters using well-established sets of marker genes (Fig. 3c and Supplementary Data **1**)  Supplementary Data 1

Genes (35): ECM1, CLIC3, CST6, TP53TG5, HSPB8, ASB15, IER2, ZNF737, ZNF681, AREG, MUC21, LY6K, CYSRT1, PHF13, PRSS27, KRT13, AQP5, ANXA9, ICOSLG, SPRED3, WNT7A, NAT9, SPIN3, TICAM1, PLEKHF1, MMP23B, TANGO6, BANF2, KRT80, CRKL, ZNF431, CALML5, H3C6, ZNF479, SPRR3
Column: 41392_2023_1511_MOESM2_ESM.xlsx-E6b_Regulatory_unit_top_genes-Unnamed_234
Caption: to various clusters using well-established sets of marker genes (Fig. 3c and Supplementary Data **1**)  Supplementary Data 1

Genes (49): PHYHD1, STXBP6, CMYA5, PAX9, SDK1, H4C3, EFEMP1, KBTBD7, EIF4A2, SLC25A38, SLITRK6, SELENOP, CIRBP, SRGAP3, CHST9, PTPRZ1, LARP6, SYTL1, PRR15, DMRT3, HMGN3, LAYN, HOOK2, ODF2L, HMGB3, SOX2, CDH26, BEND5, CMBL, TMEM98, ADH7, TMEM216, CHP2, CYB5A, MAGED2, KLK11, SMARCA2, SYNE4, PLEKHA5, AUH, PLAG1, HOOK1, ATP2C2, NKX2-1, GSTO2, BAIAP2, SSBP2, ABI2, WIPI1
Column: 41392_2023_1511_MOESM2_ESM.xlsx-E6b_Regulatory_unit_top_genes-Unnamed_235
Caption: to various clusters using well-established sets of marker genes (Fig. 3c and Supplementary Data **1**)  Supplementary Data 1

Genes (46): TMEM201, PDZD2, FGFBP2, ABCA8, MYRF, SNX8, TMEM238L, LHFPL7, PRKAR2B, F2R, NR4A2, PSCA, S100A12, TRAPPC14, GALNT10, VEGFA, ABLIM1, CLASP1, ALDH1A1, RDH10, CD36, MUC1, ST8SIA4, ADGRG7, APOD, THNSL1, IGFBP3, BPIFA2, ALDH3A1, CYP1B1, CLEC5A, FAR1, SLC6A6, GAN, F3, ETS2, USP53, MGAT4B, EBLN2, WFDC3, IBTK, AASS, CDC42BPA, AHR, HFE, LY6D
Column: 41392_2023_1511_MOESM2_ESM.xlsx-E6b_Regulatory_unit_top_genes-Unnamed_236
Caption: to various clusters using well-established sets of marker genes (Fig. 3c and Supplementary Data **1**)  Supplementary Data 1

Genes (51): LGALS9C, TINAGL1, SLCO4A1, SPNS2, PRSS22, PRSS27, TNIP1, OSGIN1, TRMT1, ICAM1, PHLDA1, SCML4, PRSS8, PLIN3, CIART, DBP, NR1D1, TRPV4, HDAC5, IGFBP6, ADAP1, TMEM80, CARHSP1, SPINT1, TMPRSS11D, SLC16A3, TMPRSS11E, TRNP1, ETHE1, CCDC85C, SEMA7A, NCCRP1, GNA15, KRT6A, ISG15, CNN2, SH3TC1, RNF223, AMN, ZNF282, CLIC3, TGM3, CEACAM1, VAV1, TMPRSS2, SLC49A3, PODN, RHCG, NTHL1, EGLN3, ERO1A
Column: 41392_2023_1511_MOESM2_ESM.xlsx-E6b_Regulatory_unit_top_genes-Unnamed_237
Caption: to various clusters using well-established sets of marker genes (Fig. 3c and Supplementary Data **1**)  Supplementary Data 1

Genes (42): ARID3A, REV3L, GPR132, ASIP, SYNGAP1, GPR153, HERPUD1, CCDC74B, SLAMF7, CDKN1A, C19orf44, BIRC3, MACROD2, RNH1, HACD1, RAMP1, SNX9, CST7, CHML, MCOLN2, KCNJ12, PTPRE, CKB, HNF1B, PACSIN2, SOCS1, DIRAS1, PAPSS2, SERPINE2, RAB8B, PRKCB, GOLIM4, CLIC2, GASK1B, CD109, EMP3, PLA2G7, TIAM1, MUC7, CCR7, TAGAP, PDE4DIP
Column: 41392_2023_1511_MOESM2_ESM.xlsx-E6b_Regulatory_unit_top_genes-Unnamed_238
Caption: to various clusters using well-established sets of marker genes (Fig. 3c and Supplementary Data **1**)  Supplementary Data 1

Genes (50): EGFL7, ZNF22, IKBIP, TXNIP, BST2, KISS1, TMEM109, TACC1, TMEM52, WNT10A, FAM110D, CH25H, NAB2, ZNF385D, CYSLTR1, LAMB3, LTBP4, NPPC, RASA4, DLK2, POSTN, DST, CAVIN1, TSC22D3, SLC3A2, SPOCK3, KRT15, SPRY1, SNAI2, CCDC85B, KLHL3, SLC25A5, CHST12, HLA-DPB1, ZFP36L2, SMC2, BCAM, LEF1, NTF3, PDPN, GALNT18, GPR155, STING1, PLA2G4C, LAMB1, CIRBP, EFEMP1, ETS2, IL27RA, NR2F2
Column: 41392_2023_1511_MOESM2_ESM.xlsx-E6b_Regulatory_unit_top_genes-Unnamed_239
Caption: to various clusters using well-established sets of marker genes (Fig. 3c and Supplementary Data **1**)  Supplementary Data 1

Genes (50): GPAT2, TSPAN8, CP, ALCAM, DHRS9, PKIB, GSDMB, CAPN8, PLAAT4, ODF2L, GNAZ, VSIG2, SYTL2, NPW, MYO1B, UAP1, PLA2G10, GSN, SELENBP1, TSPAN1, NEUROD2, HLA-C, CPD, SLC27A2, C16orf89, SLC4A4, SCGB2A1, PRDX1, SLC16A9, TUBB2A, ALDH3A1, ABCA13, ADCK1, PRSS23, CLDN7, IQCB1, S100A6, ALDH1A1, SPINT2, FXYD3, BIK, CYP2F1, IFI27, SLC44A4, CRYM, VILL, TMC5, PSCA, SDR16C5, SLC51A
Column: 41392_2023_1511_MOESM2_ESM.xlsx-E6b_Regulatory_unit_top_genes-Unnamed_240
Caption: to various clusters using well-established sets of marker genes (Fig. 3c and Supplementary Data **1**)  Supplementary Data 1

Genes (51): PSMC5, PSMB1, PRDX2, PSMB3, NDUFA9, STEAP1, ATP5F1C, ATP5F1A, STAP2, PSMD8, C1QBP, KRT8, EPHX1, GSTP1, ATP5PD, TECR, EIF4A1, CD9, CYC1, PARK7, MYL12B, MDH2, NIT2, RNH1, KRT18, ALDOA, SKP1, NDUFV1, RUVBL2, ATP5F1B, PDHA1, PSMC3, UBC, TUFM, NDUFS2, PRDX1, MDH1, TPI1, ATP5PB, PPP1CA, UQCRC1, ANXA2, PKM, CKMT1A, PRMT1, NDUFS3, AKR1C3, SLC25A5, MGST2, TALDO1, KRTCAP3
Column: 41392_2023_1511_MOESM2_ESM.xlsx-E6b_Regulatory_unit_top_genes-Unnamed_241
Caption: to various clusters using well-established sets of marker genes (Fig. 3c and Supplementary Data **1**)  Supplementary Data 1

Genes (49): HEY1, SUSD4, TGM2, TSPAN12, BMPR1B, RBPJ, FOXN3, DDIT4, KLK11, RGS17, SLC4A4, CAPN8, CERT1, PRSS23, SLC35D4, SDK1, CYP2F1, SORBS3, HES4, ADAM28, ECE1, MGST1, PTGFR, CLCA2, INSR, NAB1, SLC16A9, TENT5C, RHOV, PABPC4, WNK2, C19orf33, CYP2J2, RPSA2, EEF1A1, NHERF2, NOTCH3, EEF2, CHP2, BEND5, MRTFB, STXBP6, ZNF181, RIMS1, PCDH20, C3, CCND1, ENTPD5, HNMT
Column: 41392_2023_1511_MOESM2_ESM.xlsx-E6b_Regulatory_unit_top_genes-Unnamed_242
Caption: to various clusters using well-established sets of marker genes (Fig. 3c and Supplementary Data **1**)  Supplementary Data 1

Paper: PMC10256976 (part 5 of 42)
